Paper: PMC7104087
Gene lists read by software from the paper's tables and supplementary files (Rummagene). Names were converted to human gene symbols, whatever the organism studied; row order is not kept.

Column: cmar-12-2231.nxml--Class_I_Mutations_Confer_Proliferation_Survival
Caption: is the consequence of collaboration between at least three broad classes of gene alterations (**Table 6**)  Prototype of the Collaboration Between at Least Three Classes of Mutations (Class I, II, III) Associated with Appearance of AMLPML-RARANPM1CEBPARUNX1-RUNX1T1CBFB-MYH11WT1P53
Genes (5): NRAS, FLT3, ERG, BAALC, KIT
